Paper: PMC12729194
Gene lists read by software from the paper's tables and supplementary files (Rummagene). Names were converted to human gene symbols, whatever the organism studied; row order is not kept.

Column: 40246_2025_Article_863.nxml-Table_1-Receptor; 40246_2025_863_MOESM1_ESM.docx-1-Table_S2_Molecular_Docking_Parameters_and_Results; 40246_2025_863_MOESM1_ESM.docx-3-Table_S4_The_ROC_value_95_CI_of_core_target
Genes (5): CA14, CTSB, GSTM2, MYLK, TRPM8
